Paper: PMC12814958
Gene lists read by software from the paper's tables and supplementary files (Rummagene). Names were converted to human gene symbols, whatever the organism studied; row order is not kept.

Column: SC-017-D5SC09325B-s001.pdf-3-Atom_No
Genes (7): C4A, SUPT20H, C7, C6, C2, C3, C5
